Source: Rummagene, which extracts columns of genes from supplementary tables. Genes are given as human symbols even where the study used another organism, and not in the table's order.

Genes (7): CD8A, TNF, CD4, IL2, CD28, CD69, CCR7
Column: v1.xml-Table_2-specificity

Paper: PMC11389872
